Paper: PMC7159484
Gene lists read by software from the paper's tables and supplementary files (Rummagene). Names were converted to human gene symbols, whatever the organism studied; row order is not kept.

Column: ALL-56-949.nxml--Specificity
Genes (8): CCL5, CD14, CD19, CD68, CD8A, FUT4, KLRD1, MBP
